Paper: PMC8239360
Gene lists read by software from the paper's tables and supplementary files (Rummagene). Names were converted to human gene symbols, whatever the organism studied; row order is not kept.

Column: Table_2.XLSX-DEG-ID
Caption: and unaffected twins (P < 0.01 and | log2FC| > 1; Figure 2A and **Supplementary Table 2**)  Differentially expressed genes identified in the discordant IBD twin pairs. The adjusted p-value was computed by Benjamini-Hochberg correction  Click here for additional data file
Genes (115): ABCA8, ACE2, ACKR4, ACSM3, ADAMTS9, ADGRE2, ADGRG6, ADGRG7, ADH1C, AGT, AIFM3, AIM2, AKAP7, ALDOB, AMPD1, APOBEC1, APOL1, BACE2, BCL2A1, BEST2, BEX2, BRINP3, CCL11, CDH3, CDHR1, CFB, CFI, CHI3L1, CKB, CLDN2, CLDN8, CNTN3, COL12A1, COL4A1, COL6A3, CP, CPA6, CSGALNACT1, CTHRC1, CXCL2, CXCL3, CXCL6, CXCL8, CYP2C18, DPP10, DUOXA2, EXPH5, F2RL2, FCGR3B, FPR1, GBP1, GHR, GZMB, HCAR3, HKDC1, HMGCS2, HOXB13, IFIT3, IGFBP5, IL1R2, IL1RN, ISG20, KANK4, KLHL5, LGALS2, LOXL2, LPCAT1, MAMDC2, MMP1, MMP10, MMP12, MMP3, MMP7, MT1E, MT1F, MT1G, MT1H, MT1HL1, MT1M, MT1X, MYRFL, NOS2, NXPE1, OLFM4, OSMR, PADI2, PIGZ, PTGDS, REG4, RETNLB, RGS5, RUNDC3B, S100A8, S100P, SAMD13, SATB2, SCNN1B, SDR16C5, SELENBP1, SERPINA3, SLC16A4, SLC26A2, SLC60A1, SLC6A14, SPINK4, SPP1, STOM, TAGLN, TFF1, TGM2, TNC, TRABD2A, VNN1, WFDC2, ZBTB10

Column: Table_1.XLSX-Gene-MMEL1
Caption: colitis, and inflammation of gastrointestinal or intestinal recurred in the top 10 human phenotypes (**Supplementary Table 1**)  The enriched human phenotypes and disorders related to the fine-mapped genes  Click here for additional data file
Genes (52): ADAM15, AMT, AP4B1, APEH, ARIH2, ATG16L1, BANK1, BSN, CARD9, CCDC71, CD6, CDHR4, COL7A1, CUL2, CXCR5, DAG1, EFNA1, ERAP2, FCGR2A, FCGR2B, FUT2, GPR65, GPX1, IFIH1, IFRD2, IKZF3, IL23R, IL27, IP6K2, IRGM, ITLN1, KEAP1, LACC1, MAP3K8, MST1, MST1R, NOD2, NXPE1, PTPN22, RBM6, REV3L, SEC16A, SEMA3F, SH2B1, SMAD3, SNAPC4, SP140, TMEM89, TNP2, TRAF3IP2, TYK2, ZPBP2
